Paper: PMC3836234 (part 5 of 7)
Gene lists read by software from the paper's tables and supplementary files (Rummagene). Names were converted to human gene symbols, whatever the organism studied; row order is not kept.

Column: NIHMS53739-supplement-6.xlsx-Gene_sets-Unnamed_428
Caption: The list of the specific gene sets analysed and their sources are available in **Supplementary Table 4**
Genes (7): KMT2E, KIFC3, TRA2B, CXCR3, CDCA2, CFLAR, HACD1

Column: NIHMS53739-supplement-6.xlsx-Gene_sets-Unnamed_429
Caption: The list of the specific gene sets analysed and their sources are available in **Supplementary Table 4**
Genes (6): SYDE2, SDK1, LPAR6, CCR8, DTL, MME

Column: NIHMS53739-supplement-6.xlsx-Gene_sets-Unnamed_430
Caption: The list of the specific gene sets analysed and their sources are available in **Supplementary Table 4**
Genes (7): HLA-DRB1, PKN1, CEP152, CHORDC1, APLP2, IRF1, TNC

Column: NIHMS53739-supplement-6.xlsx-Gene_sets-Unnamed_432
Caption: The list of the specific gene sets analysed and their sources are available in **Supplementary Table 4**
Genes (5): PLEKHA2, GNLY, GLIS2, SHB, TOB2

Column: NIHMS53739-supplement-6.xlsx-Gene_sets-Unnamed_433
Caption: The list of the specific gene sets analysed and their sources are available in **Supplementary Table 4**
Genes (7): CTSD, SPC24, BMP2, ACAT2, COL4A3, FYN, SULF2

Column: NIHMS53739-supplement-6.xlsx-Gene_sets-Unnamed_434
Caption: The list of the specific gene sets analysed and their sources are available in **Supplementary Table 4**
Genes (7): EVI2B, RHOBTB3, DSC2, TIA1, EMP2, HMGB2, CEP164

Column: NIHMS53739-supplement-6.xlsx-Gene_sets-Unnamed_435
Caption: The list of the specific gene sets analysed and their sources are available in **Supplementary Table 4**
Genes (6): CIBAR1, LRRC3B, TAS2R10, CYP2U1, GZMM, FN1

Column: NIHMS53739-supplement-6.xlsx-Gene_sets-Unnamed_436
Caption: The list of the specific gene sets analysed and their sources are available in **Supplementary Table 4**
Genes (6): AKR1C1, BCL2L11, TGFB2, PALS1, CTSW, SLC1A5

Column: NIHMS53739-supplement-6.xlsx-Gene_sets-Unnamed_437
Caption: The list of the specific gene sets analysed and their sources are available in **Supplementary Table 4**
Genes (7): AURKA, CTSB, THEM6, NEBL, PTGS1, SNTA1, PSG6

Column: NIHMS53739-supplement-6.xlsx-Gene_sets-Unnamed_438
Caption: The list of the specific gene sets analysed and their sources are available in **Supplementary Table 4**
Genes (7): ROCK2, CTSF, SPC25, ELL2, CAV2, CLDN7, NR3C2

Column: NIHMS53739-supplement-6.xlsx-Gene_sets-Unnamed_439
Caption: The list of the specific gene sets analysed and their sources are available in **Supplementary Table 4**
Genes (6): TNFRSF14, TINAGL1, KIAA0513, FXYD5, ITPR1, CDKN2C

Column: NIHMS53739-supplement-6.xlsx-Gene_sets-Unnamed_440
Caption: The list of the specific gene sets analysed and their sources are available in **Supplementary Table 4**
Genes (6): PRSS23, PLXNB1, F3, H4C6, ZNF608, SPTLC2

Column: NIHMS53739-supplement-6.xlsx-Gene_sets-Unnamed_441
Caption: The list of the specific gene sets analysed and their sources are available in **Supplementary Table 4**
Genes (6): PARVA, PHF21A, POLD1, IL21R, SMPDL3B, MEF2A

Column: NIHMS53739-supplement-6.xlsx-Gene_sets-Unnamed_442
Caption: The list of the specific gene sets analysed and their sources are available in **Supplementary Table 4**
Genes (6): KRR1, TROAP, SLCO4A1, AFAP1L1, PPBP, PCOLCE2

Column: NIHMS53739-supplement-6.xlsx-Gene_sets-Unnamed_443
Caption: The list of the specific gene sets analysed and their sources are available in **Supplementary Table 4**
Genes (6): PDE7A, CFLAR, MCRIP2, RASEF, TRMT5, ELAVL1

Column: NIHMS53739-supplement-6.xlsx-Gene_sets-Unnamed_444
Caption: The list of the specific gene sets analysed and their sources are available in **Supplementary Table 4**
Genes (6): TRAM2, LY75, NACC2, RXRA, SLC25A12, CGN

Column: NIHMS53739-supplement-6.xlsx-Gene_sets-Unnamed_445
Caption: The list of the specific gene sets analysed and their sources are available in **Supplementary Table 4**
Genes (6): BLMH, ALDH3B2, CKAP2L, RORA, PKP4, SCHIP1

Column: NIHMS53739-supplement-6.xlsx-Gene_sets-Unnamed_446
Caption: The list of the specific gene sets analysed and their sources are available in **Supplementary Table 4**
Genes (7): LPIN1, RFC5, AOAH, IL1B, CAMK2B, KHDRBS3, ASPM

Column: NIHMS53739-supplement-6.xlsx-Gene_sets-Unnamed_447
Caption: The list of the specific gene sets analysed and their sources are available in **Supplementary Table 4**
Genes (6): STRIP2, CLEC2B, PSMD9, OCIAD2, TMEM97, ZNF680

Column: NIHMS53739-supplement-6.xlsx-Gene_sets-Unnamed_448
Caption: The list of the specific gene sets analysed and their sources are available in **Supplementary Table 4**
Genes (6): CDK2, PXDN, TBC1D1, RFTN1, MKNK2, PTPN4

Column: NIHMS53739-supplement-6.xlsx-Gene_sets-Unnamed_450
Caption: The list of the specific gene sets analysed and their sources are available in **Supplementary Table 4**
Genes (6): CRIM1, PSG1, NEK6, TMEM54, IFI16, KLF11

Column: NIHMS53739-supplement-6.xlsx-Gene_sets-Unnamed_451
Caption: The list of the specific gene sets analysed and their sources are available in **Supplementary Table 4**
Genes (6): ZEB2, TAF15, LIMCH1, CDCA3, SSBP2, FN1

Column: NIHMS53739-supplement-6.xlsx-Gene_sets-Unnamed_452
Caption: The list of the specific gene sets analysed and their sources are available in **Supplementary Table 4**
Genes (7): ZSCAN16, GALNT11, HPGD, HMGN2, GPR107, SORCS1, EPS15

Column: NIHMS53739-supplement-6.xlsx-Gene_sets-Unnamed_453
Caption: The list of the specific gene sets analysed and their sources are available in **Supplementary Table 4**
Genes (6): MRPL12, PARP12, IVL, ARMC8, KIZ, GNPTAB

Column: NIHMS53739-supplement-6.xlsx-Gene_sets-Unnamed_454
Caption: The list of the specific gene sets analysed and their sources are available in **Supplementary Table 4**
Genes (7): FOLR1, TMEM120B, SEC22C, RGS12, PIN1, ECT2, PATJ

Column: NIHMS53739-supplement-6.xlsx-Gene_sets-Unnamed_455
Caption: The list of the specific gene sets analysed and their sources are available in **Supplementary Table 4**
Genes (6): SHMT1, MCAM, FRMD6, KRT18, DOP1A, SLC38A1

Column: NIHMS53739-supplement-6.xlsx-Gene_sets-Unnamed_456
Caption: The list of the specific gene sets analysed and their sources are available in **Supplementary Table 4**
Genes (7): PRKACB, TES, KIF14, PLCD3, NR1D1, RHOBTB3, TRIM6

Column: NIHMS53739-supplement-6.xlsx-Gene_sets-Unnamed_458
Caption: The list of the specific gene sets analysed and their sources are available in **Supplementary Table 4**
Genes (7): WDFY1, RIMKLB, WTAP, OR2H2, SLC43A3, SZRD1, CAPN2

Column: NIHMS53739-supplement-6.xlsx-Gene_sets-Unnamed_459
Caption: The list of the specific gene sets analysed and their sources are available in **Supplementary Table 4**
Genes (6): CDKN3, DLC1, CSE1L, FGD4, GALNT7, RUFY3

Column: NIHMS53739-supplement-6.xlsx-Gene_sets-Unnamed_460
Caption: The list of the specific gene sets analysed and their sources are available in **Supplementary Table 4**
Genes (5): PCSK5, NMNAT2, POC1A, GPM6B, DNAJC3

Column: NIHMS53739-supplement-6.xlsx-Gene_sets-Unnamed_461
Caption: The list of the specific gene sets analysed and their sources are available in **Supplementary Table 4**
Genes (6): USP37, NECTIN2, SLC35E1, BRI3, SORBS2, FBXO5

Column: NIHMS53739-supplement-6.xlsx-Gene_sets-Unnamed_462
Caption: The list of the specific gene sets analysed and their sources are available in **Supplementary Table 4**
Genes (6): EOMES, WFDC8, MSRB3, FRAS1, MARVELD1, HYOU1

Column: NIHMS53739-supplement-6.xlsx-Gene_sets-Unnamed_463
Caption: The list of the specific gene sets analysed and their sources are available in **Supplementary Table 4**
Genes (5): NT5DC3, RNF181, KBTBD2, ACACB, MCTP2

Column: NIHMS53739-supplement-6.xlsx-Gene_sets-Unnamed_464
Caption: The list of the specific gene sets analysed and their sources are available in **Supplementary Table 4**
Genes (7): COQ8B, LY6K, LTBP1, CDC14B, NFAT5, DUT, KRT24

Column: NIHMS53739-supplement-6.xlsx-Gene_sets-Unnamed_465
Caption: The list of the specific gene sets analysed and their sources are available in **Supplementary Table 4**
Genes (6): THRAP3, AGFG2, KMT5C, MYADM, TLCD4, PIMREG

Column: NIHMS53739-supplement-6.xlsx-Gene_sets-Unnamed_466
Caption: The list of the specific gene sets analysed and their sources are available in **Supplementary Table 4**
Genes (5): CBR1, SEMA4D, MTFR2, SH2D4A, ZBTB11

Column: NIHMS53739-supplement-6.xlsx-Gene_sets-Unnamed_467
Caption: The list of the specific gene sets analysed and their sources are available in **Supplementary Table 4**
Genes (5): ZNF394, ATP8B1, MARVELD2, MALT1, GAS6

Column: NIHMS53739-supplement-6.xlsx-Gene_sets-Unnamed_468
Caption: The list of the specific gene sets analysed and their sources are available in **Supplementary Table 4**
Genes (7): KDELR3, VASN, NUP43, ZNF12, FANCI, ZBTB43, PLA2G4A

Column: NIHMS53739-supplement-6.xlsx-Gene_sets-Unnamed_469
Caption: The list of the specific gene sets analysed and their sources are available in **Supplementary Table 4**
Genes (6): ABI2, SYNJ2, ARG2, OAS1, RHOBTB1, CDC42EP3

Column: NIHMS53739-supplement-6.xlsx-Gene_sets-Unnamed_470
Caption: The list of the specific gene sets analysed and their sources are available in **Supplementary Table 4**
Genes (6): LNPEP, MLLT10, TTK, ANLN, NARS2, SAPCD2

Column: NIHMS53739-supplement-6.xlsx-Gene_sets-Unnamed_471
Caption: The list of the specific gene sets analysed and their sources are available in **Supplementary Table 4**
Genes (6): SH3TC1, CHAC1, KMT2C, TUT4, UBE2C, KLF9

Column: NIHMS53739-supplement-6.xlsx-Gene_sets-Unnamed_472
Caption: The list of the specific gene sets analysed and their sources are available in **Supplementary Table 4**
Genes (7): AGAP1, TRIM42, KIF20A, TAF1, PDE4B, CPVL, MATR3

Column: NIHMS53739-supplement-6.xlsx-Gene_sets-Unnamed_473
Caption: The list of the specific gene sets analysed and their sources are available in **Supplementary Table 4**
Genes (7): HDAC9, TELO2, GLIS3, PSAT1, SRSF12, LCORL, ATP6V0A4

Column: NIHMS53739-supplement-6.xlsx-Gene_sets-Unnamed_474
Caption: The list of the specific gene sets analysed and their sources are available in **Supplementary Table 4**
Genes (6): SRGAP1, COL12A1, ZNF614, CEP78, PCK1, NECTIN2

Column: NIHMS53739-supplement-6.xlsx-Gene_sets-Unnamed_475
Caption: The list of the specific gene sets analysed and their sources are available in **Supplementary Table 4**
Genes (7): CAVIN1, PTH2R, ADGRG6, MCPH1, FAM107B, AGO4, SERPINB5

Column: NIHMS53739-supplement-6.xlsx-Gene_sets-Unnamed_476
Caption: The list of the specific gene sets analysed and their sources are available in **Supplementary Table 4**
Genes (7): ARAP2, SKA3, GSTM5, AURKB, CA12, BLCAP, SLC1A4

Column: NIHMS53739-supplement-6.xlsx-Gene_sets-Unnamed_478
Caption: The list of the specific gene sets analysed and their sources are available in **Supplementary Table 4**
Genes (7): MCM6, AP4E1, VCAM1, TMPO, SYNC, TNPO2, PREX1

Column: NIHMS53739-supplement-6.xlsx-Gene_sets-Unnamed_480
Caption: The list of the specific gene sets analysed and their sources are available in **Supplementary Table 4**
Genes (5): TCOF1, LYRM7, RASGRP1, RASAL2, ANKRD2

Column: NIHMS53739-supplement-6.xlsx-Gene_sets-Unnamed_481
Caption: The list of the specific gene sets analysed and their sources are available in **Supplementary Table 4**
Genes (6): SULT1E1, RPL5, LMNB2, DGKZ, HMMR, RGS18

Column: NIHMS53739-supplement-6.xlsx-Gene_sets-Unnamed_482
Caption: The list of the specific gene sets analysed and their sources are available in **Supplementary Table 4**
Genes (7): IFNA7, NUP62, INO80D, RGS3, PRKCI, CITED4, BCL2L11

Column: NIHMS53739-supplement-6.xlsx-Gene_sets-Unnamed_483
Caption: The list of the specific gene sets analysed and their sources are available in **Supplementary Table 4**
Genes (6): BCL2L1, VMP1, SMG7, ANKH, RIN3, LIMCH1

Column: NIHMS53739-supplement-6.xlsx-Gene_sets-Unnamed_484
Caption: The list of the specific gene sets analysed and their sources are available in **Supplementary Table 4**
Genes (5): FAXC, PSG5, CDK17, SPSB1, WWC2

Column: NIHMS53739-supplement-6.xlsx-Gene_sets-Unnamed_485
Caption: The list of the specific gene sets analysed and their sources are available in **Supplementary Table 4**
Genes (6): QNG1, RAB27B, HMGB2, ALB, ERI1, CCDC51

Column: NIHMS53739-supplement-6.xlsx-Gene_sets-Unnamed_486
Caption: The list of the specific gene sets analysed and their sources are available in **Supplementary Table 4**
Genes (7): PDCD4, NALCN, MGAT4A, PRXL2A, TMEM268, HEXB, SMAD5

Column: NIHMS53739-supplement-6.xlsx-Gene_sets-Unnamed_487
Caption: The list of the specific gene sets analysed and their sources are available in **Supplementary Table 4**
Genes (5): CLCN5, CWC25, DSP, ZBTB16, MOB3B

Column: NIHMS53739-supplement-6.xlsx-Gene_sets-Unnamed_489
Caption: The list of the specific gene sets analysed and their sources are available in **Supplementary Table 4**
Genes (7): MXD4, SVEP1, THSD4, EHD1, ARID4B, SMC5, ACAP3

Column: NIHMS53739-supplement-6.xlsx-Gene_sets-Unnamed_490
Caption: The list of the specific gene sets analysed and their sources are available in **Supplementary Table 4**
Genes (6): MAP1B, RNF139, GM2A, SLAMF7, ACAT2, TMEM41A

Column: NIHMS53739-supplement-6.xlsx-Gene_sets-Unnamed_491
Caption: The list of the specific gene sets analysed and their sources are available in **Supplementary Table 4**
Genes (7): AIF1L, DOCK5, TRIM15, SELENBP1, COTL1, NLK, PTPN21

Column: NIHMS53739-supplement-6.xlsx-Gene_sets-Unnamed_492
Caption: The list of the specific gene sets analysed and their sources are available in **Supplementary Table 4**
Genes (5): CDH10, ATP1B1, CPD, DOCK8, PHF19

Column: NIHMS53739-supplement-6.xlsx-Gene_sets-Unnamed_493
Caption: The list of the specific gene sets analysed and their sources are available in **Supplementary Table 4**
Genes (7): STEAP4, SPDL1, CCNB1, DOK2, WWC2, SNX27, KLK2

Column: NIHMS53739-supplement-6.xlsx-Gene_sets-Unnamed_494
Caption: The list of the specific gene sets analysed and their sources are available in **Supplementary Table 4**
Genes (7): SLC6A20, PCLAF, ABHD2, MACF1, GLIPR1, FBN1, NEBL

Column: NIHMS53739-supplement-6.xlsx-Gene_sets-Unnamed_495
Caption: The list of the specific gene sets analysed and their sources are available in **Supplementary Table 4**
Genes (6): COQ7, MYOM2, NUAK2, PHGDH, CRYAB, ADM

Column: NIHMS53739-supplement-6.xlsx-Gene_sets-Unnamed_496
Caption: The list of the specific gene sets analysed and their sources are available in **Supplementary Table 4**
Genes (6): TNNT3, LATS2, TM7SF2, PHLDB2, CHST3, PDLIM2

Column: NIHMS53739-supplement-6.xlsx-Gene_sets-Unnamed_497
Caption: The list of the specific gene sets analysed and their sources are available in **Supplementary Table 4**
Genes (7): H2AX, CFAP91, TBC1D12, NUPR1, ATP6AP2, PLTP, HOXA1

Column: NIHMS53739-supplement-6.xlsx-Gene_sets-Unnamed_498
Caption: The list of the specific gene sets analysed and their sources are available in **Supplementary Table 4**
Genes (6): CHST12, CDC42EP3, CENPN, LONRF3, RASSF5, NFKBIZ

Column: NIHMS53739-supplement-6.xlsx-Gene_sets-Unnamed_499
Caption: The list of the specific gene sets analysed and their sources are available in **Supplementary Table 4**
Genes (6): NUP210, ADGRG6, CLIC3, COL28A1, PLK4, NEBL

Column: NIHMS53739-supplement-6.xlsx-Gene_sets-Unnamed_500
Caption: The list of the specific gene sets analysed and their sources are available in **Supplementary Table 4**
Genes (7): CLIC5, LRPAP1, PARP8, KLHL21, PNMA2, CYFIP2, SNRPB

Column: NIHMS53739-supplement-6.xlsx-Gene_sets-Unnamed_501
Caption: The list of the specific gene sets analysed and their sources are available in **Supplementary Table 4**
Genes (7): ACOT7, RASAL2, STON2, PCBP4, NEIL3, TKTL1, SYTL1

Column: NIHMS53739-supplement-6.xlsx-Gene_sets-Unnamed_502
Caption: The list of the specific gene sets analysed and their sources are available in **Supplementary Table 4**
Genes (5): MARCKS, GLDC, YPEL1, KRT81, ATOH8

Column: NIHMS53739-supplement-6.xlsx-Gene_sets-Unnamed_503
Caption: The list of the specific gene sets analysed and their sources are available in **Supplementary Table 4**
Genes (5): CTSZ, ENPP4, CDC7, ZNF273, FAM241B

Column: NIHMS53739-supplement-6.xlsx-Gene_sets-Unnamed_504
Caption: The list of the specific gene sets analysed and their sources are available in **Supplementary Table 4**
Genes (7): SFRP1, PARD6A, DHRS7, DYNLT2, CALD1, CYSLTR1, QSER1

Column: NIHMS53739-supplement-6.xlsx-Gene_sets-Unnamed_505
Caption: The list of the specific gene sets analysed and their sources are available in **Supplementary Table 4**
Genes (6): PMEPA1, TREML4, ALOX15B, FSCN1, PNMA8A, BPGM

Column: NIHMS53739-supplement-6.xlsx-Gene_sets-Unnamed_506
Caption: The list of the specific gene sets analysed and their sources are available in **Supplementary Table 4**
Genes (7): SIM2, IL33R, MCM2, UGGT2, KCTD12, RASEF, SBK1

Column: NIHMS53739-supplement-6.xlsx-Gene_sets-Unnamed_507
Caption: The list of the specific gene sets analysed and their sources are available in **Supplementary Table 4**
Genes (6): MTCL1, RTN1, SPAG5, PLAC8, MTARC2, SETD2

Column: NIHMS53739-supplement-6.xlsx-Gene_sets-Unnamed_508
Caption: The list of the specific gene sets analysed and their sources are available in **Supplementary Table 4**
Genes (7): PLCL2, SLPI, CPNE2, LPAR6, SNX5, REPIN1, WDHD1

Column: NIHMS53739-supplement-6.xlsx-Gene_sets-Unnamed_509
Caption: The list of the specific gene sets analysed and their sources are available in **Supplementary Table 4**
Genes (7): PVR, NUP210, SH3YL1, RRM2, PLAC8, RNF125, GPRC5C

Column: NIHMS53739-supplement-6.xlsx-Gene_sets-Unnamed_510
Caption: The list of the specific gene sets analysed and their sources are available in **Supplementary Table 4**
Genes (6): HPF1, ZNF738, SPAG9, SPRY4, AUTS2, ZBTB44

Column: NIHMS53739-supplement-6.xlsx-Gene_sets-Unnamed_511
Caption: The list of the specific gene sets analysed and their sources are available in **Supplementary Table 4**
Genes (5): TIMM10, STRA6, GALNT10, PIERCE2, PHLDB1

Column: NIHMS53739-supplement-6.xlsx-Gene_sets-Unnamed_512
Caption: The list of the specific gene sets analysed and their sources are available in **Supplementary Table 4**
Genes (6): ST3GAL3, TINCR, RABEP2, FRY, BRWD1, CRIP2

Column: NIHMS53739-supplement-6.xlsx-Gene_sets-Unnamed_513
Caption: The list of the specific gene sets analysed and their sources are available in **Supplementary Table 4**
Genes (5): SSX2IP, ESYT2, ATP5IF1, ADTRP, SCD

Column: NIHMS53739-supplement-6.xlsx-Gene_sets-Unnamed_514
Caption: The list of the specific gene sets analysed and their sources are available in **Supplementary Table 4**
Genes (6): BCAP29, SGO2, GPM6B, GJA1, ARHGEF3, NOCT

Column: NIHMS53739-supplement-6.xlsx-Gene_sets-Unnamed_515
Caption: The list of the specific gene sets analysed and their sources are available in **Supplementary Table 4**
Genes (7): CNTN1, HABP4, DFFA, PDK2, KLHL2, PPFIBP1, LONRF3

Column: NIHMS53739-supplement-6.xlsx-Gene_sets-Unnamed_516
Caption: The list of the specific gene sets analysed and their sources are available in **Supplementary Table 4**
Genes (6): IFNGR1, WDR62, MKI67, MOB3A, CD24, SEC24A

Column: NIHMS53739-supplement-6.xlsx-Gene_sets-Unnamed_517
Caption: The list of the specific gene sets analysed and their sources are available in **Supplementary Table 4**
Genes (7): TSPYL1, TMEM201, TSPAN13, ZNF555, C1orf52, TBC1D19, SLC2A3

Column: NIHMS53739-supplement-6.xlsx-Gene_sets-Unnamed_518
Caption: The list of the specific gene sets analysed and their sources are available in **Supplementary Table 4**
Genes (7): NPM3, FANCD2, TRIM39, MAPK8IP1, CCL20, SVEP1, PPIL2

Column: NIHMS53739-supplement-6.xlsx-Gene_sets-Unnamed_519
Caption: The list of the specific gene sets analysed and their sources are available in **Supplementary Table 4**
Genes (7): ULK2, TCF7L1, BARD1, DCN, CREB1, PDE4DIP, EPPK1

Column: NIHMS53739-supplement-6.xlsx-Gene_sets-Unnamed_520
Caption: The list of the specific gene sets analysed and their sources are available in **Supplementary Table 4**
Genes (7): DPH2, DHCR7, H2AC25, CYS1, FTH1, RIMKLB, ULK4

Column: NIHMS53739-supplement-6.xlsx-Gene_sets-Unnamed_521
Caption: The list of the specific gene sets analysed and their sources are available in **Supplementary Table 4**
Genes (6): PRR7, WAC, EGFLAM, MMRN2, RIMKLB, MSRB3

Column: NIHMS53739-supplement-6.xlsx-Gene_sets-Unnamed_522
Caption: The list of the specific gene sets analysed and their sources are available in **Supplementary Table 4**
Genes (6): S1PR1, TOP2A, YTHDC2, TCF4, MATR3, CDC42EP3

Column: NIHMS53739-supplement-6.xlsx-Gene_sets-Unnamed_523
Caption: The list of the specific gene sets analysed and their sources are available in **Supplementary Table 4**
Genes (6): ZSWIM6, MCC, DEPTOR, DUSP4, ELOVL6, KLHDC1

Column: NIHMS53739-supplement-6.xlsx-Gene_sets-Unnamed_524
Caption: The list of the specific gene sets analysed and their sources are available in **Supplementary Table 4**
Genes (6): VEZF1, RIMKLB, CCNL1, OR7E24, ITGB2, RABEPK

Column: NIHMS53739-supplement-6.xlsx-Gene_sets-Unnamed_525
Caption: The list of the specific gene sets analysed and their sources are available in **Supplementary Table 4**
Genes (6): BCL10, SGCD, CLEC4M, SLC29A2, SHB, ADAM8

Column: NIHMS53739-supplement-6.xlsx-Gene_sets-Unnamed_526
Caption: The list of the specific gene sets analysed and their sources are available in **Supplementary Table 4**
Genes (5): TMPO, SOX9, PDXK, FGR, CIT

Column: NIHMS53739-supplement-6.xlsx-Gene_sets-Unnamed_527
Caption: The list of the specific gene sets analysed and their sources are available in **Supplementary Table 4**
Genes (6): APBB2, KRT8, THBS1, KCTD14, DALRD3, CD300A

Column: NIHMS53739-supplement-6.xlsx-Gene_sets-Unnamed_528
Caption: The list of the specific gene sets analysed and their sources are available in **Supplementary Table 4**
Genes (6): SPRED1, SEC14L2, SMARCA1, CD247, BEX3, PPARA

Column: NIHMS53739-supplement-6.xlsx-Gene_sets-Unnamed_529
Caption: The list of the specific gene sets analysed and their sources are available in **Supplementary Table 4**
Genes (5): MYEF2, GPM6B, ACTR2, CR1, CD96

Column: NIHMS53739-supplement-6.xlsx-Gene_sets-Unnamed_530
Caption: The list of the specific gene sets analysed and their sources are available in **Supplementary Table 4**
Genes (7): FCER1G, PTGER4, ASB6, SLC25A25, TCF7L1, ARF6, LAPTM5

Column: NIHMS53739-supplement-6.xlsx-Gene_sets-Unnamed_531
Caption: The list of the specific gene sets analysed and their sources are available in **Supplementary Table 4**
Genes (7): ACOX2, ZNF225, SLC39A6, KLRD1, H2AX, HEG1, CENPV

Column: NIHMS53739-supplement-6.xlsx-Gene_sets-Unnamed_532
Caption: The list of the specific gene sets analysed and their sources are available in **Supplementary Table 4**
Genes (5): KLRK1, PLEKHG2, HES2, HS3ST3B1, PDLIM2

Column: NIHMS53739-supplement-6.xlsx-Gene_sets-Unnamed_533
Caption: The list of the specific gene sets analysed and their sources are available in **Supplementary Table 4**
Genes (7): PRSS23, SLC25A15, GADD45A, GAS2L3, GCNT1, LAIR2, SOX4

Column: NIHMS53739-supplement-6.xlsx-Gene_sets-Unnamed_534
Caption: The list of the specific gene sets analysed and their sources are available in **Supplementary Table 4**
Genes (6): CENPN, ADD3, ZDHHC23, NF2, ANAPC16, PARVA

Column: NIHMS53739-supplement-6.xlsx-Gene_sets-Unnamed_535
Caption: The list of the specific gene sets analysed and their sources are available in **Supplementary Table 4**
Genes (7): USB1, IGF2BP3, PIAS2, IFI30, TGFB2, CD244, WWC1

Column: NIHMS53739-supplement-6.xlsx-Gene_sets-Unnamed_536
Caption: The list of the specific gene sets analysed and their sources are available in **Supplementary Table 4**
Genes (5): HSD17B6, SPN, KLF9, CDK14, TPX2

Column: NIHMS53739-supplement-6.xlsx-Gene_sets-Unnamed_537
Caption: The list of the specific gene sets analysed and their sources are available in **Supplementary Table 4**
Genes (7): ARSJ, SESN1, SH2D5, KLRF1, LYN, PRLR, ODC1

Column: NIHMS53739-supplement-6.xlsx-Gene_sets-Unnamed_538
Caption: The list of the specific gene sets analysed and their sources are available in **Supplementary Table 4**
Genes (6): LMNB1, SERTAD2, CENPF, NEK8, DSG4, SH2D5

Column: NIHMS53739-supplement-6.xlsx-Gene_sets-Unnamed_540
Caption: The list of the specific gene sets analysed and their sources are available in **Supplementary Table 4**
Genes (6): SH3TC1, CCNB2, CETN3, ZNF397, QSER1, AMACR

Column: NIHMS53739-supplement-6.xlsx-Gene_sets-Unnamed_541
Caption: The list of the specific gene sets analysed and their sources are available in **Supplementary Table 4**
Genes (6): CMTM7, TXNDC11, NCAPD2, KLF3, PGBD5, SH3BGRL3

Column: NIHMS53739-supplement-6.xlsx-Gene_sets-Unnamed_542
Caption: The list of the specific gene sets analysed and their sources are available in **Supplementary Table 4**
Genes (6): MARCO, NKX3-1, RBBP7, DNAJC13, RTN4R, PLS1

Column: NIHMS53739-supplement-6.xlsx-Gene_sets-Unnamed_543
Caption: The list of the specific gene sets analysed and their sources are available in **Supplementary Table 4**
Genes (6): SIM2, TUBB6, CPXCR1, DYRK2, PHLDA3, PRSS12

Column: NIHMS53739-supplement-6.xlsx-Gene_sets-Unnamed_544
Caption: The list of the specific gene sets analysed and their sources are available in **Supplementary Table 4**
Genes (5): LDLRAP1, FBXO21, PKIA, PIK3R1, FZD1

Column: NIHMS53739-supplement-6.xlsx-Gene_sets-Unnamed_546
Caption: The list of the specific gene sets analysed and their sources are available in **Supplementary Table 4**
Genes (6): IRF6, GLI2, SMC2, OSBP2, LAMC3, SLC20A1

Column: NIHMS53739-supplement-6.xlsx-Gene_sets-Unnamed_548
Caption: The list of the specific gene sets analysed and their sources are available in **Supplementary Table 4**
Genes (6): RARRES1, LY6E, KIF2C, SLFN5, MYC, TRIB1

Column: NIHMS53739-supplement-6.xlsx-Gene_sets-Unnamed_549
Caption: The list of the specific gene sets analysed and their sources are available in **Supplementary Table 4**
Genes (6): FSTL3, PITX1, GLMP, BUB1B, PARP16, ODC1

Column: NIHMS53739-supplement-6.xlsx-Gene_sets-Unnamed_550
Caption: The list of the specific gene sets analysed and their sources are available in **Supplementary Table 4**
Genes (6): SNX12, RBMS1, MCM7, SLC16A7, LIFR, NIN

Column: NIHMS53739-supplement-6.xlsx-Gene_sets-Unnamed_552
Caption: The list of the specific gene sets analysed and their sources are available in **Supplementary Table 4**
Genes (6): FOXQ1, BIRC2, PBK, CDC20, ENTREP3, BST2

Column: NIHMS53739-supplement-6.xlsx-Gene_sets-Unnamed_556
Caption: The list of the specific gene sets analysed and their sources are available in **Supplementary Table 4**
Genes (6): ANXA3, DST, GANC, SLCO1B3, BLM, HMGA1

Column: NIHMS53739-supplement-6.xlsx-Gene_sets-Unnamed_559
Caption: The list of the specific gene sets analysed and their sources are available in **Supplementary Table 4**
Genes (6): ASPHD2, SNAPC3, LILRA5, JAK2, C3AR1, EPB41L2

Column: NIHMS53739-supplement-6.xlsx-Gene_sets-Unnamed_560
Caption: The list of the specific gene sets analysed and their sources are available in **Supplementary Table 4**
Genes (5): EPCAM, CCR6, DMXL2, IL1RN, DEPDC1

Column: NIHMS53739-supplement-6.xlsx-Gene_sets-Unnamed_561
Caption: The list of the specific gene sets analysed and their sources are available in **Supplementary Table 4**
Genes (5): PLSCR1, SREBF1, ELAVL1, ATAD2, GGH

Column: NIHMS53739-supplement-6.xlsx-Gene_sets-Unnamed_562
Caption: The list of the specific gene sets analysed and their sources are available in **Supplementary Table 4**
Genes (6): KTN1, IVD, FAM241B, COL4A5, CENPU, MAF

Column: NIHMS53739-supplement-6.xlsx-Gene_sets-Unnamed_563
Caption: The list of the specific gene sets analysed and their sources are available in **Supplementary Table 4**
Genes (5): PSMD9, CFAP46, SMARCA4, RAB3D, ITGB8

Column: NIHMS53739-supplement-6.xlsx-Gene_sets-Unnamed_564
Caption: The list of the specific gene sets analysed and their sources are available in **Supplementary Table 4**
Genes (5): CDC42BPA, KLF7, DHX37, ATAD2, SFRP1

Column: NIHMS53739-supplement-6.xlsx-Gene_sets-Unnamed_565
Caption: The list of the specific gene sets analysed and their sources are available in **Supplementary Table 4**
Genes (6): ZNF783, NUDT19, SLC7A1, ESRRG, BCAN, TMEM97

Column: NIHMS53739-supplement-6.xlsx-Gene_sets-Unnamed_566
Caption: The list of the specific gene sets analysed and their sources are available in **Supplementary Table 4**
Genes (5): SOX13, MATCAP2, SGK1, NPL, TPM1
